Gene lists read by software from the paper's tables and supplementary files (Rummagene). Names were converted to human gene symbols, whatever the organism studied; row order is not kept.

Genes (8): C2, C3, C4A, C5, C6, C7, SLC10A4, SLC10A7
Column: 12888_2014_Article_240.nxml--Unnamed_0
Caption: Participants’ characteristics can be seen on Table **1**  Characteristics of patients and their caregivers at MNH, Psychiatric ClinicP1C1P2C2P3C3P4C4P5C5P6C6P7C7

Paper: PMC4169829
